Gene lists read by software from the paper's tables and supplementary files (Rummagene). Names were converted to human gene symbols, whatever the organism studied; row order is not kept.

Genes (11): CLCN6, CLCN7, CLN3, CLN5, CLN6, CLN8, CTSD, MFSD8, PPT1, SGSH, TPP1
Column: v1.xml-Table_1-Gene; v1.xml-Table_1-GeneProduct

Paper: PMC3632406
